Paper: PMC3325864
Source: Rummagene, which extracts columns of genes from supplementary tables. Genes are given as human symbols even where the study used another organism, and not in the table's order.

Column: 1476-4598-11-13.nxml--Gene_symbol
Caption: we filtered those mRNA species specifically bound to HuR. We identified mRNAs corresponding to 8**2**  List of mRNAs bound to HuRZNF184C7orf38ZNF14MYCKLF10ZNF624KIAA1383WDR5BZNF443ZNF606EGR3ZNF750ZBTB6ZNF367ZNF44ZNF658NFKBIAFEM1CFAM5BTRAF6ZNF319NUAK2ZNF564EXOC8HIST1H4BZNF217ZBED5PNRC1THAP6PTGER4ZIC5TRIB1KIAA1586PLEKHF2ZNF643ZNF267EGR1ZNF709SOCS3TIPARPCDCA4FOSZNF764PLK2DLC1ELF2ZNF773PPP1R3BSOCS6NRIP1
Genes (50): NFKBIA, ZNF606, SOCS3, ZNF709, ZNF773, TIPARP, WDR5B, EXOC8, ZIC5, CDCA4, ZNF14, ZNF184, ZNF267, KIAA1586, MAP10, ZBED5, ZNF367, ZNF44, ZNF658, ELF2, KLF10, SOCS6, ZNF319, PTGER4, PPP1R3B, EGR1, PNRC1, ZNF750, TRAF6, ZNF443, EGR3, ZNF764, DLC1, ZBTB6, H4C2, ZNF624, PLK2, THAP6, NUAK2, FOS, MYC, FEM1C, ZFP69B, PLEKHF2, ZBED8L, NRIP1, ZNF217, TRIB1, ZNF564, BRINP2

Column: 1476-4598-11-13-S2.XLSX-Foglio1-Gene_Symbol
Caption: we filtered those mRNA species specifically bound to HuR. We identified mRNAs corresponding to 8**2**  Additional file 2Table S1. List of mRNAs bound to HuR in the presence of doxorubicin. The complete list of mRNAs precipitated with HuR during RIP-Chip. Probe indicates the Agilent reference number, gene symbol is the HGNC symbol, HuR fold enrichment is the fold enrichment of mRNA bound to HuR in comparison to cytoplasmic amount, AU-rich stability element is how many AREs are present in the 3'UTR of the mRNA according to TRANSTERM, description is gene annotation  Click here for file
Genes (721): MBIP, VXN, ZNF707, BCL2, TMEM18, SNW1, IRX3, DSCAM, ZNF500, SOWAHC, RNF138, FOXD2, PTGER4, ZFYVE26, ZNF26, PARP16, WDR47, FBXL12, TRIM11, PARD3, HSF2, ZNF141, PNRC2, RRS1, WDR53, ID2, ZNF473, ZNF140, PARS2, MEX3A, SPATA7, CDC7, SOCS2, PWWP3B, MCMBP, PIP4P1, TIPARP, MAP3K1, CNOT4, HIVEP1, MEIS2, POLD3, DYRK1A, CDKN1B, HEY2, ZNF343, BRINP2, NCK1, WDR5B, DLX1, ZNF433, BCOR, ZNF14, ZNF641, CLP1, RLN2, RCOR1, RBM5, ZBTB6, ZIC5, BFSP2, ARL14EP, GEM, FMN1, GALNT16, SNRPB, BAG5, CTTNBP2NL, MAFG, ID1, PDZK1, RASSF3, RBM12, CWC25, SENP1, ZNF417, ZNF606, MYC, RPS6KA3, LEMD3, ZNF398, RUNX1, ARMCX5, BICRAL, TMED8, FGF18, USP6NL, ZKSCAN4, ZBTB34, TIGD2, ZNF304, FIP1L1, PIM1, SACK1B, WSB1, SNRK, TBCC, E2F7, NUDT4, DKK1, ZFP1, AMOTL1, KLHL23, FANCF, MIER1, LRR1, MCM6, TIGD6, KLK11, WDR20, DENND2C, USP51, CRACD, WDR43, ADM, ZNF367, SMYD4, ELF1, MAP3K4, TUBGCP3, ZBTB5, AUNIP, LIN52, EXOC8, BAHD1, ZNF691, ZNF764, MACIR, MITF, USP46, GGA3, KLHL24, KIAA0753, PPP4R3B, PDCD7, ARRDC2, ZNF7, PUM1, NEIL3, DEPTOR, ZNF101, FBXO34, ZNF773, RIPK1, ZNF525, UTP25, PTP4A1, POLR1F, RPS6KA5, BTG1, WDR89, COIL, FUT1, ARL4A, FIGNL1, RHOBTB3, SPIRE1, ZNF431, ARID5B, LYSMD4, BCL6, TXNL4B, CHD2, WAC, ZFP36L1, EIF5, MSX2, NKIRAS1, ZNF440, ZNF79, ZNF443, CENPA, CNKSR3, AREG, NKRF, TCF7L2, CBFA2T2, ZNF174, FOXJ2, RERG, ZBTB9, ZNF44, DDX10, GRHL2, ONECUT2, USP37, SMAD5, CDCA4, PDE6A, ZNF223, ZCCHC14, BCL2L11, LYPD6, SIRT1, RBAK, LHX2, TGDS, NPY5R, ZNF436, PPP1R15B, HIRA, PHLDA1, BLM, H4C2, ZNF410, RND3, ATXN2L, YTHDF1, KLF5, THAP1, CXCL12, FEM1A, LURAP1L, OSGIN2, STX6, AIRIM, HAPSTR1, MSH6, E2F6, POC5, NFKBIA, RNF4, PRDM2, ASB1, RNF169, NSRP1, DLC1, DTWD1, XKR8, ZBTB35, LRIF1, ZNF35, IRS2, CENPC, ZSCAN32, CELF1, WDFY4, PUM2, GATAD1, CKAP2L, JADE1, NRF1, ZBTB24, MRM2, FAM43A, PARD6B, S100PBP, SMG8, KCNMB3, RASSF1, HIVEP3, AJUBA, PPTC7, BAZ1B, TOB1, TRIM13, TENT5B, TIGD5, FAM110C, EIF1AX, FEM1B, PPP1R10, RBM12B, OVOL1, WWTR1, PPCDC, LRRC8B, ZNF232, STC2, ZNF624, THNSL1, C7orf25, MXD1, RASGRP1, TNFRSF11B, ZNF134, ZC3H13, NFKBIZ, ZSWIM1, ETS2, TCEAL6, NRIP1, ZNF165, PMAIP1, ZSCAN20, RSRC2, BLOC1S6, PNRC1, PLEKHF2, CDCA7, YPEL2, BCAR1, ZNF77, GREB1, ZNF331, CDV3, ZFAND5, PDIK1L, C17orf58, RAPGEF2, TUSC1, TFAP2C, NOL11, ZNF394, GET4, SIX4, ZNF646, IFIT5, DUSP5, POLR1B, FBXO5, CEBPB, ZNF283, DIPK2A, CDR2, RGS16, FBXO28, IER5L, PLAGL2, ABTB2, MAPK6, GADD45B, MCM2, ZNF589, ZNF226, HHEX, INTS6, SCYL3, FEM1C, CDC25A, EGR1, KLF4, ZRANB1, ZBTB26, PFKFB3, SETD4, GLUL, ZBTB14, ASTE1, ZNF564, ASXL2, GINS2, MCM10, MFAP1, RBM8A, MIS12, GPBP1, DDX20, ZNF200, TRIM59, YAE1, CXCL14, ZNF786, CAV3, ZNF267, ZNF143, ZNF616, CYP26B1, REV1, ZNF783, SIAH1, POFUT3, RPP25, PPP1R3B, ZNF697, ZNF544, ELL, THAP5, DNAAF2, ZNF12, RIN2, MBD4, FOS, ZNF239, ZNF551, SMAD4, FBXL5, RYBP, CIPC, IRX2, ZBED8L, ZNF22, ZNF256, GATA6, BTG2, ZNF19, GTPBP4, NKAPD1, ZFP69B, FANCB, PHF13, RANBP6, H2AJ, THUMPD3, MTERF3, E2F4, SLC25A25, RBBP6, ZNF211, FOSL2, PALB2, IER3, ZNF623, BCDIN3D, FCHSD2, RBM7, DIDO1, NBPF1, SMURF1, DBR1, E2F8, KANSL2, C6orf141, ZNF396, ZNF507, DCLRE1B, TEF, CAV1, EGR3, PAFAH1B1, CCDC174, APAF1, TYW2, LYAR, MED9, SP3, ANKRD11, KATNAL1, CCNE2, DENND4C, SLC5A12, IRF2BP2, PPM1D, CCN1, CHD7, CENPL, ZNF254, DUSP1, C3orf52, ZNF689, TAF5, RP9, SETX, ZNF614, TRIM36, SASH1, NRBF2, KANSL1, SIAH2, ELF2, ZNF438, MTNAP1, ZCCHC2, ZNF337, SOX2, AEBP2, TRAF6, RPP38, HTR7, PIK3R1, ZNF557, PLK2, MYB, ARRDC4, KIF1B, SERTAD4, KATNA1, PGBD2, POGZ, GADD45A, RSL1D1, MPHOSPH10, MAFB, SLC38A2, LYSMD2, MTERF2, ZFP36L2, CEP350, KLF10, ZFX, ZNF639, IRS1, ZNF18, ARID3B, SLC26A2, E2F3, ZBTB21, BARD1, HOXC13, CBLL1, CEBPE, FOXA1, TRIB1, ATRNL1, GZF1, RNF43, RAE1, RIOK1, CCDC117, RHOU, RUMY1, CDK4, VEZF1, ZNF800, KLF11, GPR19, JMJD1C, ZBED5, TOPORS, PPP1R3C, SGK3, KLF2, ATF7IP, UMPS, YY1AP1, SURF6, ZBTB33, PAPOLG, ZNF3, UNK, ZNF189, MTRFR, LATS2, ZCCHC8, MAT2A, NUP153, ELAC1, ELF3, ZNF485, ZNF791, C1orf74, METTL18, FBXO30, ABL2, IRF1, SESN1, TICRR, PROSER2, IRX5, OGDHL, HYCC2, ASXL1, CCDC121, MTF2, NRDE2, KLHL9, ING1, ZNF281, ZNF766, ZNF57, CCNQ, ZNF180, RIOX2, TMEM68, FBXO11, OTUD1, MIDEAS, YTHDF2, DNMBP, KLHL21, MTFR2, THAP6, RNF146, ZNF30, KBTBD7, BMP7, PHAF1, IL20, SLC25A37, STK17A, PAX9, TRIM32, MYO9A, CCDC85A, HIC2, PSMC3IP, EFNB2, MAP10, RPP14, ID4, ZNF709, OSR2, RNF41, CTCF, TENT5A, ZNF658, ZNF587, PHC2, LCMT2, NUAK2, FADD, NFIL3, SFR1, ZNF416, TSC22D2, RIPK4, CDKN2AIP, ZNF292, PRMT6, SPEN, PITPNC1, AMER1, KBTBD2, SCAF8, HES1, ZNF184, TGIF1, PRICKLE2, USP10, SH3RF1, CUL1, DTL, TEX10, TIGD1, STARD13, ZNF710, PAK1IP1, PGBD4, MAGEF1, SOCS3, ZNF222, MYBL1, EPC1, ANKRD37, NMD3, RNF34, NANP, KLK10, HOMER1, GLCCI1, SOX3, RAB31, SEC24B, PRELID3A, PPARGC1A, HSPBAP1, SLBP, TRIM35, ALKBH1, BCAR3, ZNF700, ZNF160, GOLGA5, CIART, KLF3, USP42, ADORA1, NAV2, ZNF217, FUS, PCGF1, BAG3, LIPT1, PUS1, TGIF2, NUFIP1, IFRD1, TSC22D1, ZNF70, ZNF319, BCL7A, ZNF2, PELO, BOLA1, EIF4A3, ACSS1, ZNF750, ASB7, IKZF2, RBMXL1, ERRFI1, GNA13, GINS3, NUPR1, CCND1, ZCCHC3, CDON, H4C4, ZNF552, SOCS6, ZNF652, ABHD17B, GRPEL2, GCC1, ZSWIM3, ZNF266, CDC42EP2, ARID2, KIAA0232, EXO1, BBS10, DUSP11, TAF7, KIAA1586, SERTAD3, ALS2, ZNF250, CNOT8, YRDC, CEP68, HYLS1, PRKRIP1, MCL1, FAM217B, ZNF565, TACC2, ULK2, KLF6, KLF9, RTL6, MAT1A, HIVEP2, DUSP22, CPEB3, PRRC1, ZBTB40, C3orf38, ARID5A, PHF23, EFNA4, UTP20
